Gene lists read by software from the paper's tables and supplementary files (Rummagene). Names were converted to human gene symbols, whatever the organism studied; row order is not kept.

Genes (16): BCL2, MTOR, GAPDH, MAP1LC3B, CASP9, IL10, IL1A, BAX, TGFB1, IL6, TNF, GFAP, CASP3, SQSTM1, CASP8, ATG7
Column: 41419_2025_7739_MOESM1_ESM.docx-0-Gen

Paper: PMC12106684
